Gene lists read by software from the paper's tables and supplementary files (Rummagene). Names were converted to human gene symbols, whatever the organism studied; row order is not kept.

Genes (10): FOXP3 PTPN22 IL1A STAT4 MIF IL10 TNF HLA-DRB1 VEGFA MTHFR
Column: etm-30-03-12921.nxml-Table_I-Gene

Paper: PMC12290364
